Gene lists read by software from the paper's tables and supplementary files (Rummagene). Names were converted to human gene symbols, whatever the organism studied; row order is not kept.

Genes (7): PDE2A, PDE4C, PDE3B, PDE4B, PDE4A, PDE4D, PDE3A
Column: v1.xml-Table_1-Gene

Paper: PMC4174556
